Gene lists read by software from the paper's tables and supplementary files (Rummagene). Names were converted to human gene symbols, whatever the organism studied; row order is not kept.

Genes (11): UQCRC1 STAB1 TAS2R43 TRIM54 FLRT1 NPIPB3 NCAPG2 NICN1 FOXO6 CFAP57 WASHC2C
Column: jciinsight-8-166869-s010.xlsx-Sheet2-Supplementary_Table_2_Variants_identified_by_WES_following_bioinformatic_analysis
Caption: Supplemental table 2

Paper: PMC9977434
